Paper: PMC10896520
Gene lists read by software from the paper's tables and supplementary files (Rummagene). Names were converted to human gene symbols, whatever the organism studied; row order is not kept.

Column: pone.0299138.s004.xlsx-m1A-ALKBH1
Genes (9): TRMT61A, YTHDC1, ALKBH3, YTHDF3, TRMT10C, TRMT61B, YTHDF1, TRMT6, YTHDF2

Column: pone.0299138.s004.xlsx-m5C-NSUN2
Genes (11): NSUN5, DNMT1, NSUN7, NSUN3, DNMT3B, DNMT3A, NSUN6, NOP2, TET2, ALYREF, NSUN4

Column: pone.0299138.s004.xlsx-m6A-ALKBH5
Genes (23): WTAP, IGF2BP3, ELAVL1, FTO, YTHDC2, IGF2BP1, HNRNPC, YTHDF2, RBM15B, YTHDF1, METTL14, METTL3, RBM15, HNRNPA2B1, YTHDC1, IGF2BP2, ZC3H13, VIRMA, LRPPRC, SND1, FMR1, CBLL1, YTHDF3

Column: pone.0299138.s004.xlsx-angiogenesis-VEGFA
Genes (35): FSTL1, LPL, CCND2, VCAN, THBD, COL5A2, ITGAV, STC1, SPP1, APOH, LRPAP1, PDGFA, TIMP1, NRP1, SERPINA5, LUM, POSTN, PGLYRP1, OLR1, PF4, PRG2, VTN, FGFR1, PTK2, VAV2, JAG1, TNFRSF21, CXCL6, COL3A1, JAG2, MSX1, KCNJ8, S100A4, SLCO2A1, APP
